Paper: PMC7581362
Source: Rummagene, which extracts columns of genes from supplementary tables. Genes are given as human symbols even where the study used another organism, and not in the table's order.

Column: mmc1.docx-1-Protein_Symbol
Caption: Multimedia component 1
Genes (201): AAR2, AATF, ABCC1, ACAD9, ACSL3, ADAM9, AGPS, AKAP8, AKAP8L, AKAP9, ALG5, ALG8, ANO6, AP2M1, ARL6IP6, ATP13A3, ATP1B1, ATP6AP1, ATP6V1A, BCKDK, BCS1L, BRD2, BZW2, CCDC86, CENPF, CEP135, CEP250, CHMP2A, CHPF, CHPF2, CLCC1, CLIP4, COL6A1, COMT, CRTC3, CSDE1, CSNK2A2, CYB5B, CYB5R3, DCAF7, DCAKD, DCTPP1, DDX10, DDX21, DNAJC11, DNMT1, DPH5, DPY19L1, ECSIT, EMC1, ERC1, ERMP1, ERO1B, ERP44, EXOSC2, EXOSC3, EXOSC5, F2RL1, FAM8A1, FAR2, FASTKD5, FBLN5, FBN1, FBN2, FKBP10, FOXRED2, FYCO1, G3BP1, G3BP2, GCC2, GDF15, GGH, GHITM, GLA, GNB1, GOLGA2, GOLGA7, GPAA1, GRIPAP1, HDAC2, HMOX1, HOOK1, HS2ST1, HS6ST2, HSBP1, IDE, IMPDH2, INTS4, ITGB1, LARP1, LARP4B, LMAN2, LOX, MAP7D1, MARK1, MARK2, MARK3, MAT2B, MDN1, MFGE8, MOGS, MOV10, MRPS2, MRPS25, MRPS27, MRPS5, MTCH1, NARS2, NDUFAF1, NDUFAF2, NGDN, NHERF1, NIN, NLRX1, NOL10, NPC2, NUP210, NUP54, NUP58, NUP62, NUP88, NUP98, NUTF2, OS9, PABPC1, PCNT, PCSK6, PDE4DIP, PIGO, PIGS, PITRM1, PKP2, PLAT, PLD3, PLEKHA5, PLOD2, PMPCA, PMPCB, POFUT1, POLA1, POLA2, POR, PRIM1, PRIM2, PRKAR2B, PTGES2, PUSL1, PVR, RAB10, RAB18, RAB1A, RAB2A, RAB5C, RAB7A, RAB8A, RAE1, RAP1GDS1, RBM28, RBX1, RDX, REEP5, RPL36, RRP9, RTN4, SAAL1, SBNO1, SCARB1, SCCPDH, SELENOS, SIGMAR1, SIL1, SLC25A21, SLC27A2, SLC30A7, SLC30A9, SLC44A2, SLU7, SRP19, STC2, STOM, STOML2, SUN2, TAPT1, TARS2, TLE1, TLE3, TMEM39B, TMEM97, TOMM70, TOR1AIP1, TRMT1, TUBGCP3, UBAP2, UBAP2L, UBXN8, UGGT2, USP13, WFS1, YIF1A, ZDHHC5, ZNF318

Column: mmc1.docx-2-FASTKD5
Caption: Multimedia component 1
Genes (15): BCKDK, CCDC86, CLCC1, EMC1, EXOSC5, MARK3, MRPS2, NUP54, PCNT, PIGS, SAAL1, SBNO1, STOML2, TRMT1, UBAP2L

Column: mmc1.docx-2-G3BP1
Caption: Multimedia component 1
Genes (15): AGPS, AKAP8, ALG8, BCS1L, DCAKD, DCTPP1, EXOSC2, EXOSC3, NOL10, PKP2, POFUT1, PUSL1, RAB10, TMEM97, UBAP2

Column: mmc1.docx-2-CYB5B
Caption: Multimedia component 1
Genes (15): CSDE1, DNMT1, DPH5, GHITM, IDE, IMPDH2, MDN1, MOGS, MRPS5, NUP58, NUP98, RAB8A, SIGMAR1, TOMM70, TOR1AIP1

Column: mmc1.docx-2-NUP88
Caption: Multimedia component 1
Genes (15): ARL6IP6, ATP6V1A, BRD2, DDX10, GNB1, MOV10, NARS2, PITRM1, PTGES2, RAE1, RBM28, RRP9, SLC44A2, SUN2, TARS2

Column: mmc1.docx-2-POLA2
Caption: Multimedia component 1
Genes (15): AATF, AKAP8L, BZW2, ERMP1, INTS4, MAT2B, NHERF1, PIGO, PMPCA, PMPCB, POR, RAB5C, TLE1, TUBGCP3, ZDHHC5

Column: mmc1.docx-2-HDAC2
Caption: Multimedia component 1
Genes (13): ACAD9, ANO6, CENPF, DNAJC11, ECSIT, GPAA1, MARK2, MRPS27, MTCH1, NUP62, NUTF2, PRIM1, SLC30A9
